Source: Rummagene, which extracts columns of genes from supplementary tables. Genes are given as human symbols even where the study used another organism, and not in the table's order.

Genes (8): ALPK3 ARHGAP6 DOCK11 HEPH KANSL1L POU3F4 RRAGB TNK2
Column: CaglayanMCS001859.nxml--Gene_symbol
Caption: performed whole-exome capture and sequencing of germline DNA obtained from the index case (Supplemental **Table 1**)  Variants detected via whole-exome sequencingALPK3ARHGAP6DOCK11HEPHKANSL1LPOU3F4RRAGBTNK2

Paper: PMC5593152
